Paper: PMC10212186
Source: Rummagene, which extracts columns of genes from supplementary tables. Genes are given as human symbols even where the study used another organism, and not in the table's order.

Column: pone.0280965.s004.docx-2-
Caption: knowledge translation specialist (AC). The search strategies for all databases used are available in **S1 Appendix**  Database search strategies developed for MEDLINE (Ovid), CENTRAL, CINAHL (EBSCO), & Embase (Elsevier) for “Online randomised trials with children: A scoping review”.(DOCX)  Click here for additional data file
Genes (19): RPS18, RPS17, RPS24, RPS16, RPS28, FAU, RPS27, RPS26, RPS19, HTR1E, RPS25, RPS15, RPS13, RPS5, RPS29, RPS21, RPS23, RPS20, PSMD1
